Paper: PMC4737245 (part 3 of 6)
Source: Rummagene, which extracts columns of genes from supplementary tables. Genes are given as human symbols even where the study used another organism, and not in the table's order.

Column: STEM-32-2605-s005.xls-Sheet1-Bivalent_PRC1
Caption: Supporting Information Table 5  Click here for additional data file
Genes (942): ABCA3, ABCG4, ABTB2, ABTB3, ACVRL1, ADAM11, ADAM12, ADAMTS1, ADAMTS15, ADAMTS19, ADAMTS2, ADAMTS3, ADAMTS5, ADAMTS7, ADAMTS8, ADCY1, ADCY5, ADCY8, ADCY9, ADGRA2, ADGRL3, ADM, ADORA1, ADRA1A, ADRA1D, ADRA2A, ADRA2B, ADRA2C, ADRB1, AEBP1, AGAP2, AK5, ALDH1A2, ALX1, ALX3, ALX4, ANKRD34A, ANTXR2, APLN, APP, AQP5, AR, ARG2, ARHGAP10, ARHGAP20, ARHGEF17, ARID3C, ARSB, ARSI, ASCL1, ASCL2, ASIC2, ASPNAT, ATOH1, ATOH8, ATP1A3, ATP2B3, ATP8B1, ATXN1, AUTS2, AVPR1A, B3GAT2, B4GALNT1, B4GALNT2, BACE2, BACH2, BAHD1, BARHL2, BARX1, BARX2, BCAN, BCL11A, BCL11B, BCL2, BCORL1, BDNF, BHLHE22, BHLHE23, BHLHE41, BICC1, BIN1, BMI1, BMP2, BMP3, BMP4, BMP6, BMP7, BMPER, BNC1, BOC, C1QL1, C1QL2, C1QL3, C1QL4, CABLES1, CACHD1, CACNA1G, CACNA1H, CACNA1I, CACNA2D2, CACNA2D3, CACNB2, CACNG4, CADM2, CADM3, CALCR, CALN1, CAMK1D, CAMK2N1, CAMK4, CAMKK1, CASKIN1, CASP7, CAVIN1, CAVIN3, CBLN1, CBX4, CBX8, CCNO, CCR10, CD24, CDC50B, CDH11, CDH2, CDH22, CDH3, CDH4, CDH8, CDK14, CDK5R2, CDKN1C, CDKN2A, CDKN2C, CDS1, CDX2, CEBPA, CERK, CHAT, CHD3, CHRD, CHRM3, CHRNA5, CHST2, CHST7, CHST8, CILP2, CITED1, CITED4, CLCF1, CLDN11, CLDN23, CLDN3, CLIC6, CLSTN1, CLSTN2, CNIH3, CNTNAP1, COCH, COL12A1, COL13A1, COL14A1, COL15A1, COL26A1, COL2A1, COL4A1, COL4A2, COLEC12, COLGALT2, COMP, CPEB1, CPNE7, CRABP1, CRHR1, CRTC3, CRYBA2, CSMD1, CTDSPL, CTNND2, CXCL12, CXCL14, CXCR4, CXXC4, CYP1B1, CYP24A1, CYP26A1, CYP27B1, DACH1, DBX1, DGAT2, DHH, DHRS3, DIO3, DISC1, DKK2, DLK1, DLK2, DLL1, DLL4, DLX1, DLX2, DLX3, DLX4, DLX5, DMBX1, DMRT1, DMRT2, DMRT3, DMRTA2, DNAJA4, DOC2B, DPF3, DPP10, DPYSL4, DRGX, DSCAML1, DUOX2, DUOXA2, DUSP2, DUSP26, DUSP4, EBF2, EBF3, ECEL1, EDN1, EFHD1, EFNA3, EFNA5, EFNB2, EGFLAM, EGR2, EGR3, EGR4, ELFN2, ELOVL4, EMID1, EMILIN2, EMILIN3, EMX1, EMX2, EN1, EN2, ENPP1, EOMES, EPHA10, EPHA4, EPHA5, EPHA6, EPHA7, EPHB1, EPHX3, EPHX4, ESRP1, ETS1, EVA1A, EVX1, EVX2, EXTL1, EYA4, FADS3, FAT4, FBN1, FBXO32, FEV, FEZF2, FFAR4, FGF12, FGF16, FGF20, FGF3, FGF5, FGF8, FGF9, FGFR2, FGFR3, FIBCD1, FJX1, FLI1, FLNC, FLRT2, FLT1, FLT3, FOSL2, FOXA1, FOXA2, FOXB1, FOXB2, FOXC1, FOXC2, FOXD1, FOXD2, FOXD3, FOXD4, FOXE1, FOXE3, FOXF2, FOXL1, FOXL2, FOXO6, FOXP2, FOXQ1, FRAS1, FREM2, FRZB, FST, FSTL4, FUT4, FZD1, FZD10, FZD4, FZD8, GAB2, GABBR2, GABRA1, GABRA5, GAD1, GAD2, GADD45G, GALNT16, GALNT3, GALNT6, GALR1, GAS1, GAS6, GATA2, GATA3, GATA4, GATA5, GATA6, GBX1, GDF10, GDF6, GDF7, GDNF, GDPD5, GFI1, GFRA4, GHSR, GLIS3, GNAL, GNAS, GOLIM4, GP1BB, GPC1, GPC6, GPR150, GPR176, GPR27, GPR50, GPR88, GPRC5B, GPRC5C, GRAMD1B, GRB10, GRB14, GREM1, GRHL2, GRID1, GRIK1, GRIK3, GRIN2B, GRIN2C, GRM1, GRM7, GRP, GSC, GSX1, GSX2, GXYLT2, HAND1, HAND2, HAPLN4, HCN4, HCRTR1, HDGFL3, HELT, HES2, HES5, HES7, HEY1, HHIP, HIVEP2, HLF, HLX, HMGA2, HMX1, HMX2, HMX3, HNF1B, HOXA10, HOXA11, HOXA13, HOXA2, HOXA5, HOXA6, HOXA7, HOXA9, HOXB1, HOXB13, HOXB2, HOXB3, HOXB4, HOXB5, HOXB6, HOXB7, HOXB8, HOXB9, HOXC10, HOXC11, HOXC12, HOXC13, HOXC4, HOXC5, HOXC6, HOXC8, HOXC9, HOXD10, HOXD11, HOXD13, HOXD3, HOXD9, HPCAL4, HR, HRH3, HRK, HS3ST2, HS3ST3A1, HS3ST3B1, HS3ST5, HS6ST2, HS6ST3, HSF4, HSPA2, HTR1A, HTR1B, HTR6, HTRA1, HTRA4, ID3, ID4, IER5, IGDCC3, IGF2, IGFBP5, IGFBPL1, IGSF21, IHH, IKZF3, IL6R, INA, INHBB, INSM1, INSM2, IRF2, IRF5, IRF8, IRS4, IRX1, IRX2, IRX3, IRX4, IRX5, IRX6, ISL2, ISLR2, ITPKA, ITPKB, JAG1, JPH1, JPH3, JUN, KAZALD1, KBTBD12, KCNA1, KCNA2, KCNA6, KCNC2, KCNC4, KCND3, KCNG3, KCNJ4, KCNK12, KCNK13, KCNK15, KCNK2, KCNK4, KCNK9, KCNQ1, KCNS3, KCTD1, KCTD12, KCTD8, KDR, KIF1A, KIF21B, KIRREL3, KL, KLHDC8A, KLHL14, KLRG2, KREMEN2, LATS2, LBH, LBX1, LBX2, LEF1, LFNG, LGR5, LHFPL3, LHX1, LHX2, LHX5, LHX6, LHX8, LHX9, LIN7A, LIPG, LMO2, LMX1A, LMX1B, LONRF3, LOX, LPAR3, LRAT, LRFN5, LRIG1, LRP2, LRRC26, LRRC7, LRRN2, LRRTM1, LTBP2, LTK, LYN, LYPD1, MAB21L1, MAF, MAFA, MAFB, MAP6, MAPK11, MAPK12, MAPT, MC4R, MCAM, MDGA1, MECOM, MEIS1, MEOX2, MESP1, METRNL, MFSD2A, MGLL, MIXL1, MKX, MLLT3, MMP15, MN1, MNX1, MSC, MSX1, MSX2, MYB, MYO5B, MYRIP, NAGS, NALF2, NBL1, NCALD, NCAM1, NCS1, NEBL, NECAB2, NEFL, NEFM, NEGR1, NELL1, NELL2, NES, NEUROD2, NEUROG1, NEUROG2, NEUROG3, NEXN, NFATC1, NFIL3, NFIX, NGEF, NHLH2, NKD1, NKX1-2, NKX2-1, NKX2-2, NKX2-3, NKX2-4, NKX2-5, NKX3-1, NKX3-2, NKX6-1, NKX6-2, NMNAT2, NOG, NOL4, NOTUM, NPAS1, NPAS2, NPAS3, NPHS2, NPNT, NPR1, NPR2, NPR3, NPTX1, NPY, NR1I4, NR2E1, NR2F2, NR4A2, NRG3, NRGN, NRN1, NRP1, NRP2, NRXN2, NSG1, NT5E, NTN1, NTN4, NTRK2, OCLN, OLFM2, OLIG1, OLIG2, OLIG3, ONECUT1, ONECUT2, ONECUT3, OPRD1, OSR1, OSR2, OTOP1, OTP, OTX1, OTX2, OVOL1, OVOL2, OXTR, P2RY1, P4HA2, PAG1, PANX2, PAPPA, PAQR9, PARP12, PARP8, PAX2, PAX3, PAX7, PAX8, PAX9, PCDH1, PCDH18, PCDH7, PCDH8, PDE10A, PDE3A, PDE3B, PDE4A, PDE8A, PDGFB, PDGFRA, PDLIM2, PFDN4, PGR, PHLDB1, PHOX2A, PITPNM3, PITX1, PITX2, PITX3, PKP1, PLAU, PLEKHH3, PLEKHO1, PLLP, PLXNA4, PLXNC1, PLXND1, PODXL, POPDC3, POU3F1, POU3F2, POU3F3, POU4F2, POU4F3, PPM1E, PPM1H, PPP1R1B, PPP1R3B, PPP2R2C, PRDM13, PRDM14, PRDM6, PRICKLE1, PRIMA1, PRKAG2, PRKCE, PRKCH, PRKG2, PROK2, PROKR2, PROM1, PROX1, PRR15, PRR18, PRSS12, PRSS23, PSTPIP2, PTF1A, PTGER3, PTGER4, PTHLH, PTPN18, PTPN5, PTPRT, PTPRU, PTPRZ1, RAB20, RAB6B, RASGRF1, RASL10A, RASL10B, RAX, RBFOX1, RELN, RET, RFX4, RGL3, RGMA, RGS10, RGS17, RGS20, RGS6, RGS7BP, RGS9BP, RHOBTB1, RIMS4, RIPK4, RIPPLY3, RND1, RPRML, RSPO1, RSPO2, RTN4R, RTN4RL1, RTN4RL2, RUNX1, RXFP3, S1PR5, SALL3, SAMD4A, SAMD5, SATB2, SCN4B, SCN5A, SCRT1, SCUBE2, SDK2, SEMA3F, SEMA5A, SEMA5B, SEMA6A, SEPTIN5, SEZ6, SEZ6L, SFMBT2, SFRP1, SFRP2, SFRP5, SGPP1, SGPP2, SHANK3, SHC3, SHE, SHH, SHISA2, SHOX2, SIAH2, SIM1, SIM2, SIRPA, SIX1, SIX2, SIX3, SIX6, SKOR1, SLC16A2, SLC16A9, SLC18A3, SLC1A2, SLC24A2, SLC24A4, SLC30A10, SLC30A3, SLC35D3, SLC4A4, SLC5A1, SLC6A4, SLC6A5, SLC9A2, SLC9A5, SLIT2, SMAD6, SMARCA2, SMARCD3, SNPH, SNTB1, SNTG1, SOBP, SOCS1, SORCS3, SOWAHA, SOWAHB, SOX1, SOX11, SOX17, SOX18, SOX21, SOX3, SOX4, SOX7, SOX8, SOX9, SP5, SP8, SP9, SPOCK1, SPOCK3, SPON1, SPSB1, SPSB4, SRD5A2, SRMS, SSTR1, ST8SIA1, ST8SIA2, ST8SIA6, STAC2, STK32C, STK39, STXBP6, SVEP1, SYNM, SYT12, SYT6, TACSTD2, TBC1D4, TBR1, TBX1, TBX15, TBX18, TBX2, TBX20, TBX21, TBX4, TBXT, TDRD6, TESC, TGFB1, TGFB2, TGFBR2, TGFBR3, THBD, THPO, TIFA, TLCD4, TLL1, TLX1, TLX3, TMCC3, TMEM108, TMEM121B, TMEM132D, TMEM132E, TMEM151A, TMEM163, TMEM178A, TMEM181, TNFAIP2, TNXB, TOX, TRIB2, TRIM47, TRIM9, TSHZ1, TSHZ3, TTC7A, TWIST2, UCN, UNC5B, UNC5C, UNC5D, UNCX, USP44, UST, VASH2, VAX1, VAX2, VGF, VGLL2, VLDLR, VSTM2A, VSTM2B, VSX2, VWC2, WDR86, WNK2, WNT1, WNT10A, WNT10B, WNT11, WNT2B, WNT3, WNT3A, WNT5A, WNT6, WNT7A, WNT7B, WNT9A, WNT9B, WT1, ZBTB16, ZBTB46, ZBTB7C, ZDHHC14, ZFHX4, ZFPM1, ZHX1, ZHX2, ZIC1, ZIC2, ZMIZ1, ZNRF4

Column: STEM-32-2605-s005.xls-Sheet1-Bivalent_PRC1-
Caption: Supporting Information Table 5  Click here for additional data file
Genes (709): AARD, ABCC3, ABHD3, ABHD8, ABLIM3, ACAN, ACAT1, ACE, ACSS1, ACTA1, ACTL6B, ADA, ADAD1, ADAMTS20, ADAMTSL5, ADARB1, ADCY2, ADCY4, ADRA1B, ADRB3, ADSS1, AFAP1L1, AHNAK, ALG11, ALOX12, ALOX15, ALOX5, AMIGO1, AMIGO2, AMPH, ANKS6, APOA5, AQP2, AQP3, AREG, ARHGAP29, ARHGAP31, ARHGAP6, ARHGDIG, ARID5A, ARNT2, ARSJ, ASIC3, ASPHD1, ASPHD2, ASTN1, ATP12A, ATP1B2, ATP2A3, AVPR1B, AXIN2, B3GALT5, BAIAP2, BARHL1, BCL6B, BEST2, BHMT2, BICDL2, BMP8A, BMP8B, BOK, BSN, BTN1A1, C1QTNF4, CACNA2D1, CACNG3, CADM4, CADPS2, CALB1, CALB2, CALCA, CAP2, CARTPT, CASR, CBR3, CBS, CCDC106, CCDC142, CCDC3, CCDC38, CCDC40, CCDC87, CCIN, CCK, CD109, CD248, CD302, CD34, CD44, CD70, CD82, CDC14B, CDC42EP3, CDCP1, CDH20, CDH7, CDK5R1, CDKL1, CDKN1A, CDX1, CEBPE, CELSR1, CELSR2, CELSR3, CFAP184, CH25H, CHL1, CHODL, CHRNA3, CHST3, CHSY1, CIB2, CLDN1, CLIP4, CMTM3, CNTN4, COL1A2, COL23A1, COL4A3, COL9A2, COL9A3, CORO1A, COX4I2, CPD, CPE, CPLX2, CPN1, CPNE2, CPNE5, CPNE8, CPXM1, CPXM2, CPZ, CRABP2, CRACR2B, CREG1, CREG2, CRHBP, CRISPLD2, CRTAC1, CRYAA, CRYM, CSDC2, CSF1, CSPG4, CSPG5, CTHRC1, CTSH, CTTNBP2, CX3CL1, CXCL16, CXCL5, CYGB, CYP27A1, CYP46A1, CYP4X1, DAAM2, DAB2, DAZL, DBN1, DBNDD1, DCLK3, DDX25, DDX4, DEGS2, DIRAS2, DLL3, DMGDH, DMRTC2, DNAH11, DOCK3, DOK1, DOK5, DOK6, DOK7, DPP4, DPYS, DRD2, DSCAM, E2F6, ECE1, EDARADD, EDN2, EDN3, EDNRB, EFEMP2, EGR1, ELMOD1, EMP2, ENDOD1, EPHA3, EPHB2, EPN3, EPOR, EREG, ESPN, ESRP2, ETV2, EVPL, F3, FAAH, FABP5, FAR2, FARP1, FBLN2, FBP1, FBXL7, FBXO2, FFAR3, FGF14, FLVCR2, FMN1, FNDC4, FNDC5, FOS, FOSL1, FOXI2, FOXJ1, FRMPD1, FUT7, FXYD5, GABRB1, GABRD, GABRG3, GABRQ, GAL, GAL3ST4, GALNT13, GCH1, GCHFR, GDA, GDF11, GEM, GFAP, GFRA3, GGN, GGT7, GHR, GJB6, GLDN, GLP1R, GLRA1, GNAI1, GNAT1, GNG8, GP5, GPNMB, GPR101, GPR12, GPR139, GPR149, GPR153, GPR158, GPR3, GPR37, GPR6, GPR84, GPRIN1, GRIN1, GRM4, GSTO1, GTF2A1L, GUCY1A1, GUCY1B1, GUSB, H2AC1, H2BC1, HCK, HCN2, HCRTR2, HECW1, HES6, HEY2, HEYL, HPGD, HRH1, HSDL1, HSF5, HSPA12B, HSPB3, HTR1D, HTR1F, HTR5A, HUNK, ICA1L, IDO1, IFNLR1, IGF1, IGF1R, IGFBP3, IGFBP6, IL10RA, IL11, IL12RB2, IL1RAP, IL20RA, IL27RA, IL4R, INPP1, IRAK3, IRF4, ISLR, ITGA1, ITGA11, ITGA2, ITGB3, ITGB8, KANK4, KCNA3, KCNA5, KCNA7, KCNAB1, KCNAB2, KCND2, KCNE3, KCNE5, KCNG1, KCNH1, KCNJ10, KCNJ11, KCNJ3, KCNJ5, KCNJ6, KCNJ8, KCNK6, KCNN3, KCNQ2, KCNQ3, KCNQ5, KCNV2, KDELR3, KISS1, KISS1R, KLF15, KLF4, KLHL1, KRT18, KRT4, KRT7, KY, L3MBTL4, LAMA4, LAMC3, LANCL3, LARP6, LEFTY1, LEMD1, LGALS3, LGR6, LHX3, LIN7B, LOXL1, LOXL3, LOXL4, LRFN2, LRFN3, LRP4, LRRC15, LRRC4, LRRK2, LRRN1, LRTM2, LTA, LTB, LTB4R, LTBR, LUZP2, LYL1, LYPD3, LYSMD2, LYZL4, MAGEE1, MAL, MAL2, MAP3K5, MAP6D1, MAPK8IP2, MAPKAPK2, MARCHF1, MARCHF4, MARVELD3, MATK, MATN2, MCHR1, MCOLN2, MDFIC, ME3, MELTF, MESP2, MFSD1, MLXIPL, MMD2, MMP17, MMP24, MMP25, MOS, MOXD1, MRAS, MSRB3, MST1R, MTARC1, MTNR1B, MXD4, MYL7, MYO16, NACC2, NCAN, NDN, NDST2, NECAB1, NECTIN1, NFASC, NFE2L3, NGF, NHLRC1, NHS, NIPAL1, NKD2, NMBR, NMU, NOD1, NOL3, NOTO, NPTX2, NPY1R, NPY2R, NPY5R, NRBP2, NRIP3, NRROS, NSUN7, NTN3, NTSR1, NTSR2, NXPH3, OLFM1, OLFML2B, OPCML, OSBP2, OSBPL5, OSM, OTUD7A, P2RX2, P2RX5, P4HA3, PACSIN1, PAK5, PANX1, PAPLN, PAQR5, PARVA, PAX5, PCDH20, PCDHB1, PCNX2, PCSK2, PDE11A, PDE1B, PDE1C, PDE5A, PDE8B, PDIA5, PDLIM4, PDYN, PDZD7, PER2, PFN3, PGF, PHACTR1, PHOSPHO1, PIK3R5, PITPNM1, PIWIL2, PKDREJ, PLA2G4E, PLAAT1, PLCB1, PLCD1, PLEKHG6, PLK2, PLSCR4, PLVAP, PLXNA1, PNMT, POU2F2, POU3F4, PPARA, PPP1R16B, PRICKLE2, PRKAR1B, PRKAR2B, PRKD1, PRLHR, PRLR, PROKR1, PROM2, PRRT1, PRSS36, PSD, PSD2, PSMB8, PSMB9, PTGDR, PTGER1, PTGFR, PTGIR, PTGIS, PTGS1, PTGS2, PTH2R, PTN, PTPRE, PTPRG, PTPRR, PVALB, PYY, QRFPR, RAB11FIP4, RAB15, RAB27B, RAB32, RAB3IL1, RAB40B, RAMP1, RAPGEF3, RAPGEFL1, RASAL1, RASD1, RASEF, RASGEF1B, RASGEF1C, RASL11A, RASL12, RASSF5, RBP3, RBPJL, REEP1, REM2, RERG, RGMB, RGS11, RGS16, RGS8, RHCG, RHOJ, RHPN1, RHPN2, RLN3, RNF130, RNF144A, RNF144B, RNF152, RNF207, ROR1, RPRM, RPS6KA4, RPS6KL1, RTKN, RUFY4, RUNDC3B, RXRG, S1PR3, SCIN, SCN8A, SCNN1A, SCNN1B, SCNN1G, SCUBE3, SDC3, SEC14L2, SELENON, SEMA3D, SEPTIN3, SERF1A, SEZ6L2, SFRP4, SGCB, SGCD, SGK3, SH2B2, SHD, SHF, SKAP1, SLC12A2, SLC13A3, SLC16A12, SLC16A14, SLC16A8, SLC17A6, SLC17A7, SLC18A2, SLC1A1, SLC1A6, SLC22A4, SLC25A21, SLC25A29, SLC25A31, SLC26A4, SLC2A13, SLC30A2, SLC34A2, SLC35C1, SLC35F3, SLC38A3, SLC41A2, SLC46A2, SLC49A3, SLC5A8, SLC6A1, SLC6A11, SLC6A2, SLC6A3, SLC8A3, SLCO5A1, SLITRK1, SLITRK4, SMAD9, SMC1B, SMPD3, SMPDL3A, SNAI1, SNAI2, SNCA, SNCAIP, SNX22, SPATA2L, SPINK2, SPOP, SPRN, SPTBN4, SRF, ST6GAL2, ST8SIA5, STAC, STARD10, STARD13, STEAP3, STK32B, STRA6, SULT2B1, SUN3, SUSD4, SYCP1, SYN2, SYNDIG1L, SYT13, SYT16, TACR3, TANC2, TAP1, TBC1D24, TCAP, TEKT2, TFPI2, TGFA, TGFBI, TGM2, THBS4, THY1, TLR5, TMEM102, TMEM117, TMEM121, TMEM130, TMEM158, TMEM171, TMEM25, TMEM26, TMEM44, TMEM54, TNFRSF13C, TNFRSF19, TNFRSF8, TNFSF11, TNIP2, TOX3, TPM2, TRAM1L1, TRIM14, TRIM15, TRIM36, TRIM50, TRIM7, TRPM6, TSHR, TSPAN11, TSPAN5, TSSK3, TTC22, TTC9, TTC9B, TUBA8, UCP1, UNC93B1, USH1G, VAMP5, VAV1, VIM, VSNL1, VSTM2L, WDR54, WIF1, WNT8A, WSCD2, ZDHHC2, ZDHHC23, ZMAT3, ZNF319, ZYX

Column: STEM-32-2605-s005.xls-Sheet1-Sox2
Caption: Supporting Information Table 5  Click here for additional data file
Genes (652): A2M, ABCB6, ABCC5, ABCD4, ABCG1, ABCG2, ABHD11, ACKR3, ACOT1, ACP6, ADAM19, ADCY4, ADIPOR1, ADIPOR2, ADPGK, AFF4, AGTRAP, AMOTL2, ANKMY2, ANKRD10, ANKRD37, ANKRD52, ANKRD6, ANP32A, ANXA11, AOX1, AP2M1, APOA2, APOBEC1, APOC1, ARC, ARHGAP12, ARHGAP28, ARHGAP45, ARL2, ARL6IP5, ARMCX1, ARNT, ARSA, ASXL1, ATF7IP, ATP1B1, ATP5IF1, B4GALT6, BAIAP2, BBS5, BLVRA, BMF, BMP4, BRCA1, BRF1, BRWD1, BSDC1, BTF3L4, BTN2A2, CABLES2, CACNA2D1, CACYBP, CALB2, CALCOCO2, CAMK1G, CAMK2N1, CASP3, CASQ2, CBX1, CBX3, CBX7, CCDC28A, CCDC38, CCDC60, CCKAR, CCL1, CCN1, CCN2, CCR6, CD24, CD38, CDCA3, CDH24, CDK5R2, CDK5RAP1, CDKN1B, CDX1, CDX4, CENPL, CERKL, CFC1, CHD9, CHML, CITED2, CKAP2L, CKB, CLDN6, CLPB, CMKLR2, CMTM1, CNOT10, COBL, COL4A2, COPS4, COQ5, CPNE2, CPT1A, CRIP2, CRIPTO, CRISPLD2, CSRP1, CST3, CTNNB1, CXCL12, CYP39A1, DAB1, DALRD3, DARS2, DBF4, DCUN1D3, DDAH1, DDX56, DENND2C, DIDO1, DKK1, DKK3, DLL1, DLL4, DMTF1, DNAI7, DNAJB1, DNAJC8, DPF3, DPPA3, DPYS, DPYSL4, DST, DUS1L, DUSP1, DYNLL1, DYRK3, EBF3, ECHDC2, EDN1, EDN2, EEF2K, EHD1, EIF1, ELMO1, EMC8, ENAH, ENC1, ENO1, ENPP3, EPC2, EPHA4, EPHB3, EPHX2, EPHX3, ESRP1, ETAA1, ETFRF1, ETV1, ETV4, ETV5, EVX1, EYA1, FABP1, FASN, FBXL19, FBXO15, FBXO27, FEM1A, FEM1C, FGF4, FGFR2, FLCN, FLRT3, FN1, FOS, FOXB1, FOXD3, FOXRED2, FRS2, FUBP3, FUNDC1, GAD2, GADD45G, GALR2, GATD1, GBX2, GDE1, GDF3, GFRA1, GGA2, GJA1, GJB3, GNA13, GNA14, GPA33, GPC4, GPR19, GPRC5A, GRAP2, GRSF1, GSC, GSTA4, GSX2, GTF2I, H1-5, H2AC25, H2AX, H2BC26, H3-3B, H3C11, HCK, HDAC4, HESX1, HEXB, HEXIM2, HHIP, HIP1R, HIRA, HK3, HMGCR, HMMR, HNRNPA2B1, HNRNPDL, HNRNPL, HNRNPU, HOXB1, HOXB13, HS3ST3B1, HS6ST1, HS6ST2, HSDL2, HSP90AB1, ID1, IDUA, IFITM1, IFITM2, IGFBP2, IL10, IL17RD, IL6ST, IMPACT, INSM1, IP6K1, IRAK3, ISLR2, ITGA1, ITGB3BP, ITPK1, IVD, JAG1, JAK3, JARID2, JUP, KAT7, KCNN2, KIF18A, KIFC3, KIT, KLF2, KLF9, KLHL2, KLHL21, KLHL5, KYAT1, KYAT3, LAMA1, LAPTM4A, LDHB, LEFTY1, LEFTY2, LIPH, LMBRD2, LMO4, LNPEP, LPAR6, LPP, LRIG3, LRPAP1, LRRC15, LRRC2, LRRC34, LRRC40, LRRN2, LRRTM3, LY6E, LY6G6C, LY75, LYRM1, MACO1, MACROH2A2, MAGEH1, MAPK4, MAX, MBTPS2, MCL1, MCTS1, MESD, METTL15, MIX23, MLLT10, MLLT11, MLLT6, MMACHC, MME, MNT, MOB4, MOBP, MPZL1, MRAS, MRPL37, MRPL40, MRPS23, MSC, MSH6, MSLN, MSX2, MTF2, MTMR12, MTSS1, MTUS1, MUC1, MYBL2, MYBPH, MYCN, MZF1, NANOG, NBR1, NCK2, NDC1, NDUFB3, NEFL, NEUROG1, NFATC3, NFE2L2, NFKBIA, NHLH1, NID2, NIF3L1, NINJ1, NKIRAS2, NKX2-2, NODAL, NOLC1, NOTCH1, NOTCH4, NQO1, NR0B1, NRARP, NRP2, NRSN1, NT5C2, NTN1, NTRK2, NUFIP2, NUMA1, NUMBL, NUP35, NXPH3, OGT, OLFML2A, OLIG2, OLIG3, ONECUT1, OSR2, OTOP1, OTUD7B, OTX2, PAQR8, PARP6, PAX6, PAX7, PAX9, PBK, PBXIP1, PCCB, PCDH8, PCDHGA1, PCDHGA10, PCDHGB7, PCYOX1L, PDCL3, PDE6A, PDE8A, PDGFA, PDGFC, PDIA5, PDLIM1, PDPK1, PDPN, PDZD7, PEF1, PER2, PGAP6, PHACTR1, PHC1, PHOSPHO2, PHTF2, PIN4, PIP5K1B, PIPOX, PKIA, PKN2, PLA2G15, PLEKHA1, PLEKHA7, PLIN3, PLLP, PLPP3, PLSCR1, PLXDC1, PMPCB, PNRC2, PORCN, POU5F1, PPHLN1, PPIL2, PPIL3, PPM1B, PPP1R15B, PRCC, PRIM2, PRIMPOL, PRMT8, PRPS1, PRR11, PSEN2, PSMB3, PTCH1, PTF1A, PTGES2, PTGFRN, PTMA, RAB20, RAB34, RAB4B, RAF1, RARG, RAX, RBBP5, RBBP7, RBM14, RBM4B, RCAN1, RCN1, RDX, REEP3, REST, RFX4, RGS16, RGS20, RHBDD2, RHOA, RHOB, RHOF, RIC8B, RIF1, RIPK3, RLIM, RMND5B, RNASE4, RND2, RNF10, RNF182, RNF25, ROR1, RPL23A, RPL31, RPL37A, RPP40, RPRM, RPS10, RTN3, RYBP, SALL4, SAMM50, SCARB2, SCD5, SCGB3A1, SCRT1, SDCCAG8, SDHB, SEMA4G, SEMA6C, SERINC5, SERTAD2, SESN2, SESN3, SEZ6, SFRP1, SFTPD, SFXN1, SHF, SHKBP1, SHROOM3, SIRPA, SIX2, SLC13A2, SLC15A1, SLC16A6, SLC20A1, SLC25A1, SLC25A27, SLC25A36, SLC25A40, SLC25A51, SLC26A2, SLC26A9, SLC27A2, SLC38A2, SLC39A14, SLC3A2, SLC68A1, SLC6A1, SLC6A15, SLC7A3, SLC9A2, SLCO5A1, SLIT2, SMAD6, SMARCAL1, SMG7, SMS, SNX10, SOCS3, SOCS7, SORBS1, SOX13, SOX2, SP3, SPARC, SPARCL1, SPATS1, SPIC, SPP1, SPRED1, SPRED2, SPRY2, SPRY4, SRC, SRMS, SRSF7, ST8SIA1, STAG1, STAT5A, STK36, STK38, STK40, STMN1, STMN2, SULF1, SULF2, SUSD2, SYPL2, TACC2, TAF15, TAGLN3, TBC1D13, TBC1D9, TBL1XR1, TBX20, TBX3, TBXAS1, TBXT, TCEA1, TCEA3, TCF7, TCL1A, TECTA, TENM4, TEX264, TFPI, THAP2, THBS2, THOC6, TIAL1, TIAM1, TJP2, TLNRD1, TLR3, TMBIM4, TMED4, TMEFF1, TMEM131, TMEM177, TMEM40, TMEM60, TMOD3, TNFRSF12A, TNPO1, TOMM40L, TPD52, TPM4, TRIB3, TRIM25, TRIM34, TRIM36, TRIM8, TSPAN15, TSPAN9, TSSK3, TUBB2B, TUBB3, TWSG1, TXNDC12, UBA3, UBB, UBL3, UCK2, UFM1, UGDH, UHRF2, UNC13A, UNK, UPP1, USP48, USP5, VANGL2, VAT1, VAV2, VDAC1, VEGFC, VIM, VPS72, WASF3, WASHC3, WNT8A, WRAP53, WSB1, XPO1, XRN2, YTHDF1, YWHAG, ZBTB40, ZC3HAV1, ZCCHC18, ZCRB1, ZDHHC14, ZFC3H1, ZFP36L1, ZFP57, ZFP64, ZIC2, ZIC5, ZNF148, ZNF280C, ZSCAN10, ZSCAN2, ZSWIM1, ZSWIM4, ZW10, ZWINT

Column: STEM-32-2605-s005.xls-Sheet1-Oct4
Caption: Supporting Information Table 5  Click here for additional data file
Genes (620): ABCB8, ABCC5, ABI3, ACADSB, ACO1, ACO2, ACOT7, ACP5, ACSS1, ACTN1, ACTR6, ADAMTS4, ADCY3, ADCY4, ADPGK, AFMID, AK1, AKAP8, ALKBH7, ALKBH8, ALS2, ANKMY2, ANKRD13A, ANKRD37, ANKRD53, ANKRD6, ANKRD9, ANO10, ANO6, AP1G2, APOBEC1, APOC1, APOE, ARAP1, ARF1, ARHGEF18, ARL13B, ARL15, ARL8A, ARMCX2, ARPC2, ARV1, ASH2L, ASPM, ATG9B, ATOH1, ATP10D, ATP5F1B, ATP5F1C, ATP5F1E, ATP5MG, ATP5PF, ATP5PO, ATP6V0B, ATXN7, ATXN7L2, AVPI1, B3GNT5, BCAT2, BCL11B, BEST3, BMF, BNIP1, BPIFB2, BZW2, CABP7, CACNB1, CALR, CAMK2G, CAMK2N1, CAPNS1, CARHSP1, CAVIN1, CBX6, CCAR1, CCDC124, CCDC57, CCDC71, CCDC83, CCDC87, CCDC97, CCHCR1, CCNT2, CCT4, CD164, CD2BP2, CD81, CDC37L1, CDC42EP2, CDH1, CDK5RAP1, CDKL3, CDNF, CEMIP2, CEND1, CEP55, CERS4, CFAP52, CHMP2A, CHMP7, CHRM4, CHRNA4, CIDEC, CKB, CLIC1, CLTC, CMTM1, CMTM3, CMTM6, CNN3, COMMD4, COMMD9, COMTD1, COQ10B, CORO6, COX5A, COX5B, CPEB4, CRKL, CRYZL1, CSPG4, CTTNBP2NL, CXCR4, CYB5A, CYYR1, DALRD3, DCTN2, DCUN1D5, DDIT3, DDX54, DEDD2, DHCR24, DHDH, DHX35, DHX8, DLGAP5, DNAJC15, DOCK1, DOP1B, DPH2, DPH3, DRC8, DRC9, DYNC2H1, DYNC2I2, DZIP1L, EDN2, EFHD2, EHD1, EIF3L, EIF4H, ELMOD3, EMG1, EMILIN1, ENO1, EPHA4, ESCO2, ETFB, ETV4, FAHD1, FANCL, FASTKD1, FASTKD5, FBXL19, FBXL6, FBXO31, FBXO38, FOXD3, FOXH1, FSCN1, FTSJ1, FUNDC1, FXYD1, GABPA, GAPDH, GATAD2A, GATD1, GCAT, GCNT2, GDF3, GEMIN4, GLCCI1, GMFG, GMNN, GNA13, GOT1L1, GOT2, GPSM3, GRPEL1, GSTO2, GSTT2, GTF2F1, GTPBP6, GYS1, H2AC25, H2AX, H2BC26, HAGH, HCST, HELB, HEMK2, HES1, HINT2, HIVEP1, HMG20A, HMGA1, HNRNPH1, HOOK2, HOXB4, HPDL, HRH3, HS6ST1, HSD17B14, HSPA12B, HSPA14, HSPB8, ICAM1, ID3, IL25, ING4, INHA, INTS3, IP6K1, IRAG2, IRF9, ISCA1, ISCU, ITFG1, ITPKA, JADE2, JAGN1, JUNB, KAT2A, KATNB1, KCNH3, KCNU1, KCTD18, KDM1A, KIF18A, KIN, KIRREL3, KLHDC3, KLHDC8B, KLHL21, KLK10, KRABD3, KRIT1, KRT8, KYAT1, KYAT3, LAPTM5, LDHD, LEFTY1, LGI4, LGR6, LIFR, LMBR1, LMBR1L, LMLN, LPXN, LRRC27, LRRC46, LUC7L2, LY75, MAD2L2, MAN1B1, MAP2K3, MAP7D1, MAT2A, MBOAT2, MBOAT7, MED21, MED27, MEN1, MESD, METTL15, MEX3C, MFN2, MFSD1, MGRN1, MICAL1, MICU2, MIDN, MIF4GD, MKRN1, MLLT11, MMS19, MPC2, MPZL1, MRM1, MRPL10, MRPL24, MRPL33, MRPS11, MRPS12, MRPS21, MRPS7, MTPAP, MYL7, NAA15, NAA16, NACA, NADK, NAE1, NANOS3, NAXE, NDOR1, NDUFA3, NDUFA9, NDUFB6, NDUFB8, NDUFC1, NDUFS2, NDUFV2, NEDD4L, NEK2, NELFA, NENF, NFATC4, NGFR, NIBAN1, NLN, NOTCH1, NPHP4, NPTXR, NT5M, NUAK2, NUDT16L1, NUDT19, NUP50, OCEL1, OGDH, OGFR, OXA1L, OXNAD1, PAFAH1B3, PAICS, PAK1IP1, PARD3, PARP1, PBX2, PBXIP1, PCBD2, PCDHB14, PCDHB2, PCDHB3, PCDHB4, PCDHGA3, PCK2, PDE6A, PDIA5, PDXK, PELO, PER2, PEX16, PFKP, PGAM1, PGK1, PGLS, PGM2, PHF19, PHF23, PHF5A, PICK1, PIGQ, PIGT, PIGW, PIKFYVE, PIM1, PIP4P2, PKM, PLA2G15, PLAAT5, PLCB3, PLTP, PMVK, POFUT2, POLD3, POU4F2, PPCS, PPIF, PPIH, PPM1K, PPM1M, PPP1R10, PPP1R14B, PPP1R16A, PPP1R3B, PPTC7, PRDX2, PRDX3, PRDX6, PRIMA1, PRMT2, PRMT3, PROKR2, PSEN2, PSENEN, PSIP1, PSMD1, PSMD13, PSMD8, PSRC1, PTCD3, PTDSS2, PTGES2, PTH2R, PTPRB, PUM1, PUM2, PYGO2, RAB18, RAB30, RAB34, RAB4B, RAB5A, RAB6A, RABIF, RAD23A, RAD9A, RAF1, RANBP3, RARB, RBM26, RBSN, RCAN1, RETSAT, RFC5, RFTN2, RHBDL3, RHEBL1, RHOA, RIPK3, RNASEH2A, RND2, RNF121, RNF168, RNF4, RNPC3, RPA2, RPA3, RPL17, RPL19, RPL23A, RPL36, RPL7A, RPL7L1, RPS14, RSAD1, RSPH1, RTEL1, RUFY3, RUNDC3A, RUVBL2, S1PR2, SACM1L, SAMD4B, SAR1B, SARS2, SATB2, SCD5, SCML2, SCNM1, SCRN1, SCYL3, SDHD, SEPHS2, SERBP1, SESN2, SET, SETDB1, SGTB, SH2B1, SH3BP1, SHMT1, SIRT3, SIVA1, SIX2, SLC12A7, SLC12A9, SLC19A2, SLC23A2, SLC25A19, SLC25A3, SLC25A39, SLC26A2, SLC29A1, SLC29A2, SLC2A3, SLC35F4, SLC37A2, SLC39A11, SLC39A4, SLC3A2, SLC44A1, SLC6A7, SLC8B1, SLIT2, SLMAP, SMAD7, SNAP23, SNCG, SNRNP200, SNX11, SNX18, SOCS2, SORCS2, SOS1, SP3, SP7, SPAG16, SPC24, SPESP1, SPSB1, SRC, SRD5A3, SREBF2, SRXN1, SSR2, ST8SIA1, STK11IP, STMN1, STMN3, STUB1, SUGT1, SULT4A1, SUMO2, SUN5, SURF6, SYNGR3, SYNGR4, SYNJ2BP, TAF8, TBC1D19, TBXAS1, TCEAL8, TCF15, TCF19, TCF3, TESK1, TFRC, TGDS, THAP12, THRA, THRAP3, TIMM22, TIMM8B, TIPE2, TK1, TLNRD1, TM7SF3, TMC6, TMC8, TMEM11, TMEM126B, TMEM143, TMEM14C, TMEM175, TMEM38A, TMEM39A, TMEM50B, TMEM54, TMEM63A, TMEM70, TMT1A, TP53, TPSAB1, TRIB3, TRIM14, TRIM32, TRIM34, TRIM46, TSC22D4, TSEN34, TSPYL4, TSSK3, TULP4, TVP23B, TXLNB, TXNDC17, TYW2, UBE2B, UBE2C, UBE2T, UBOX5, UFC1, UGT1A5, UNC13A, UNC50, UQCRB, UQCRC1, UQCRH, USP1, USP3, USP38, VAT1, VDAC1, VPS11, VPS25, VPS37A, VPS50, WDR6, WNT9A, WWC2, WWOX, YWHAG, ZBTB40, ZCCHC14, ZCCHC7, ZDHHC7, ZFP3, ZFP91, ZMAT2, ZMAT5, ZMYND12, ZMYND8, ZNF106, ZNF423, ZNRD2, ZNRF1
